Paper: PMC12104053
Gene lists read by software from the paper's tables and supplementary files (Rummagene). Names were converted to human gene symbols, whatever the organism studied; row order is not kept.

Column: fmolb-12-1597412.nxml-TABLE_1-Protein
Genes (8): FKBP4 HNRNPC IFIT3 MRS2 MX1 SAA1 SERPINA1 TRAP1
